Paper: PMC6172238
Gene lists read by software from the paper's tables and supplementary files (Rummagene). Names were converted to human gene symbols, whatever the organism studied; row order is not kept.

Column: 41389_2018_87_MOESM3_ESM.docx-0-SYMBOL
Caption: to remodel collagen gel. Therefore, to explore the molecular basis of CAF-heterogeneity, we tested **1**  Supplementary Table 1
Genes (121): ACACB, ACKR3, ADAMTS6, ADRA1B, AEBP1, AGPAT4, ALDH3A2, AMOT, ANGPTL2, AP1S2, APCDD1L, ARHGEF19, BMP4, BOC, C1S, C1orf21, C5orf46, CACNA2D3, CAMK2G, CCDC80, CDC14B, CDKN1C, CGB1, CLDN23, CPE, CYB5A, DCBLD2, DCHS1, DOK6, EPHX1, EYA1, FIBCD1, FLNC, FMOD, FOXF1, FOXQ1, GALNT14, GAS1, GPNMB, GYPC, HAS3, HSPA2, HSPB8, IGF2, ITGA3, ITGB1, ITPRID2, KBTBD11, KCNIP3, KCTD12, KIAA1549L, KRT34, KRTAP1-3, KRTAP1-5, LRIG3, LRRC32, LTBP4, MAF, MAP3K7CL, MBOAT1, MEDAG, MFAP4, MITF, MRPS6, MYC, MYLIP, NEK7, NOTCH3, PCDH18, PDE4B, PDGFD, PELI2, PGF, PHLDB2, PIR, PRPS1, RAB29, RAC2, RASSF2, RGCC, RHBDF2, ROBO2, RUNX1T1, RUNX2, SAMD3, SAMD5, SELENOP, SEMA4D, SEMA7A, SERPINE1, SETBP1, SH3RF1, SH3RF3, SIPA1L2, SLC1A1, SLC2A9, SLC31A2, SLC9A9, SLPI, SMYD3, SNCAIP, SNX25, SNX29, SOCS2, SOX4, SPATA13, SRGN, SYBU, SYTL2, TEK, TFAP2C, TNFRSF10D, TNFRSF19, TNFRSF25, TP53I11, TUFT1, ULBP2, VEGFA, WLS, ZNF503, ZNF521
